Paper: PMC12094185 (part 3 of 4)
Gene lists read by software from the paper's tables and supplementary files (Rummagene). Names were converted to human gene symbols, whatever the organism studied; row order is not kept.

Column: jcb_202408042_tables2.xlsx-F-Datasets_vertebrates-HGNC_ID_2
Genes (659): MCM10 ARID3A MTMR4 AP2A1 HELZ CEP164 WDR6 PPIH TADA3 DNMBP ZNF703 NUF2 MED4 KDM1A TTF2 PCF11 TOGARAM1 CELF1 TBC1D15 CFAP410 ANKRD26 FAM184A FCHO2 CUL3 RRP8 WASHC5 HSPA2 TAF5 WRAP73 NPHP4 ARHGEF6 KIF7 PLEKHA5 LSM2 EP400 AIP BBS2 C10orf88 ZNF281 ZNF609 VPS54 PUM1 SPATA2L SEC16A CNOT2 KIF14 KATNAL1 LRRFIP2 NCOR1 AZI2 TBC1D5 FBRS KATNA1 TRIP6 BBX DSP SPATA2 PTPN14 CSNK1E DYNC1LI1 LCA5 SLC39A10 DIAPH3 HDAC3 DTNA BAG6 STRN3 AASDHPPT PRRC2B MIPOL1 BAG4 PPP2R3A BICD1 CCDC136 ICE2 TRIM24 HIVEP1 POM121 YLPM1 ST13 SUPT7L CREBBP TXNDC9 NUDCD3 PIK3R1 HMMR BTF3 RNF2 SNX19 RNF216 KIAA1328 PROSER3 RPGRIP1L CUL4B CSNK1D RALGAPB BICD2 ZBTB10 NCKAP5L RBM20 RALGAPA1 CYLD SIPA1L1 CDR2 CCT2 CSTF2T SECISBP2 CENPH CC2D1A AP2A2 TSHZ3 AKTIP TANC1 NME7 HERC2 NME1 CISD2 CEP43 IFT57 DNAAF10 TRIM27 PUM2 MTCL1 TNRC6B CETN3 AQR WASHC3 NYNRIN PDXDC1 MARF1 KDM2B MAP7 CDC20 ZHX1 TEX9 NEK1 CKAP2 STRN4 BBS1 ZNF362 CNTROB LMO7 ARHGEF7 TNRC6C UGGT1 DGKH ARID5B PEX19 ZBTB9 CAMSAP3 IFT81 PYCR1 GIT1 AKAP11 ZHX3 MAP7D3 STIP1 UBR5 PRKAR1A PLEKHA7 DYNLL2 GPN1 CLASP1 PRDM2 FKBP4 MIB1 MTCL2 TANK SPAG5 XAB2 ISCA1 NIN COMMD1 CEP350 PEF1 IFFO2 CEP152 AMOTL1 CEP120 ST7 RREB1 USP53 SEC24B BBS9 WDR83 TOP3B BBS5 ANKRD28 TXLNA PDZRN3 FHIP2A PKP4 HSPBP1 NUDCD2 POLR2C HAUS6 SPC25 NFATC3 PLK1 RBX1 GATAD2A GIT2 CCDC66 MAP7D2 SENP2 HAUS8 PAN2 CCDC77 SLMAP WDR33 MFAP1 HAUS3 CDK5RAP2 TOP2B UNK SMG7 CCDC57 IFT46 TBC1D17 CEP162 FOXK1 HOOK1 IQCC GPRIN3 CEP250 POLR2B TRIM13 CCHCR1 TOM1L2 ALDH9A1 C1orf35 KANSL3 SYNM CEP55 COMMD2 SHCBP1 TBK1 MAP1S ROBO1 CEP85L TFDP1 CHD8 SPICE1 RRM2 ALG13 TASOR NUP37 CCDC112 NCOA2 ZC3H7A BIRC6 IFFO1 CEP295 PRDX1 WDR62 TTC12 JMJD1C EMSY MCM3AP TAF4 FAM120A FUBP3 ZFHX3 MGA POLR2A CNOT11 CIC PIK3C2A CEP131 TAF6 RNF214 TJP1 CEP104 CNTLN PIBF1 TNRC6A CACYBP CCDC138 DNAAF2 TRIM56 CCSER2 STRIP2 CPSF7 ZNF318 SATB2 UXT SMPD4 SIRT2 SUGT1 CEP89 KAT7 PRPF38A C2CD3 PEG10 SHKBP1 RBM4 TDRD3 MOB4 CCDC22 TFAM DSG2 COMMD3 ZNF106 CAMSAP2 SASS6 ADD2 BTF3L4 MAPK6 USP54 PJA2 CCDC88A KATNB1 ZNF830 SAV1 ODF2L YEATS2 RASAL2 RBM33 HAUS1 PDZD11 BLZF1 IFT22 NINL FLOT1 R3HDM2 PPP6R1 BBS4 COG4 TACC3 NR2C1 ACO2 SSX2IP LIN54 SEC24C CEP192 TAB2 TBC1D31 E2F5 SACK1B MIF XPO5 WAC KIF20A CUL4A HAUS2 PM20D2 RASSF8 RBM5 VPS53 RCOR1 PHLDB2 ZEB2 CEP170B ENTR1 RPAP3 QKI KNSTRN MYH10 HOOK3 URI1 E2F6 SIPA1L3 TBC1D2B TAF9 NOTCH2 VANGL1 NEURL4 SDCCAG8 E2F4 MAP7D1 ADGRL2 CSPP1 SIX4 ANKS3 NUP153 NFRKB ATAT1 KLHL8 FAM161A NAV1 TTLL1 N4BP1 CIP2A PTPN13 SACK1H GEN1 RBL1 AGO1 PRPF18 TBKBP1 MYO5C IFT74 GTSE1 YTHDC2 KIRREL1 RB1 HAUS4 MED23 PCM1 MCTS1 CAMSAP1 CCNB2 DNAJC7 CNOT1 SENP1 CEP128 CCNB1 GPRASP2 POC5 POM121C C19orf44 BAG5 MTPN NUP160 PRICKLE1 TTC1 LRRCC1 PRPF4 SCAPER VPS37A CEP41 STRN CEP95 HAUS7 GSE1 PPFIA1 CPAP TBL1XR1 PATJ KMT5B IFT52 HSP90AB1 GIGYF1 GRIP1 CENPC FIBP AP2M1 TRIM37 TRPS1 TAF6L GET4 SCLT1 LZTS2 PHLDB1 MED1 DAB2IP MAD2L2 EVI5 IFT56 ANXA11 ITSN1 BCORL1 WDR90 PCNT DEAF1 GORASP2 N4BP2 IQCB1 KIAA0753 INTS14 KAT14 KIFBP AGO2 KIAA1217 MYBL2 NEDD1 PPP5C DDX54 ISOC1 MPHOSPH9 STON2 DAPK3 HAUS5 DBT CCDC92 CACTIN EFNB1 MED24 TBC1D19 OBI1 CEP57 MTUS1 SANBR NCKIPSD LTV1 CEP57L1 RCOR3 ODF2 TBCB PAWR KIAA0232 CEP112 TP53BP2 STIL RGPD8 ZCCHC3 KIAA1671 CEP85 POC1B NUDC DVL2 GPATCH1 CTNNB1 SUPT6H PCGF6 PELP1 PUM3 MORC4 NCOR2 PPP6R2 CEP135 ARHGAP35 IPO8 RNPEP KIF2C FTO AMOT PIK3C2B CEP63 OSBPL3 LATS2 BBS7 LRIF1 KDELR1 SIPA1L2 TTK DHX35 LUZP1 TRIM36 CCDC14 EPB41L5 SFI1 WDCP RINT1 CDR2L CEP78 CEP72 GOPC KCNB2 BRCA2 EIF4ENIF1 APC CEP97 DOT1L CCP110 PLEKHG1 VPS52 UBR4 WWC1 DLG5 TTC4 MCC FAM193A OFD1 CDC123 RBM6 TXLNG CDKN2A NDE1 NBR1 SPATA24 CCDC174 PRPF3 TCHP AHI1 ZZZ3 DNAJA1 TNPO2 MAGED1 NDC80 MBIP FLII ANKRD52 POC1A NCOA6 CEP290 SELENOF IFT20 RAVER1 STXBP4 CEP44 MAP3K7 ATF7IP RPAP2 GPHRA USP9X ZMYM4 WASHC4 EWSR1 SMTNL2 TFAP2A KIZ CCDC61 TSC1 IFT54 SQSTM1 TTC8 PLEKHH2 MIOS ZNF516 SPATS2 MIB2 MIS18BP1 TCF20 TAB1 IRS4 RBBP6 GGA1 PRKAR1B E2F3 BRMS1L CCDC18 ZNF217 BEND3 PASK MACO1 FOXK2 STK24 HECTD1 TSG101 LRRC49 BCOR ZHX2 TNIP1 ARID1B TTLL5 PDCD2L STRIP1 ALMS1 AMER1 UBE2L3 TRIM26 MECOM PHF14 TRIM41 CLSPN VANGL2 CHD1 SLC4A7 NDEL1 SYNJ2 NUP43 ZFHX4 HSPA4L ZNF536 TRAF7 ARMC9 CTNND1 HIGD1A EPS15 CEP20 NUP98 EYA4 CABLES1 PALLD DRC4 CKAP2L SNX29 KIAA0586

Column: jcb_202408042_tables2.xlsx-F-Datasets_vertebrates-Ensembl_gene_ID_2
Genes (656): CHD1 CEP152 CDKN2A RASAL2 CNOT2 GPHRA SFI1 CEP250 CEP162 DAPK3 TAF4 UBR5 TNRC6A SATB2 DNMBP RALGAPB PRPF3 HOOK1 CISD2 TOP3B WASHC4 CEP135 UNK KIFBP ISOC1 SCAPER GTSE1 TTLL5 TTC12 SNX29 TBKBP1 ZFHX3 POM121C SYNJ2 TBL1XR1 STRIP1 SLC4A7 TRIM27 PCF11 ZCCHC3 ARHGAP35 TTK CEP20 ANKRD26 AZI2 NUF2 CEP57 TRIM13 CEP85 ALDH9A1 MAGED1 PATJ KATNAL1 TBK1 EPS15 CELF1 CEP89 KAT14 MIPOL1 CEP72 CDC20 CDC123 NBR1 BBS5 TOP2B N4BP2 KIF14 ZBTB9 NME7 RCOR3 POC1A TFAM NUP98 RBM6 SANBR NFATC3 FOXK2 PCNT HAUS7 KDELR1 CNTLN EWSR1 PROSER3 CACYBP MACO1 TCF20 C10orf88 AMER1 MAP7D2 RBM4 CEP170B DIAPH3 PTPN13 GIGYF1 BAG4 CEP63 SENP1 AHI1 RNF214 ANKRD52 DGKH PLEKHA7 E2F5 PPP2R3A SIX4 VANGL1 ADD2 POLR2B DSG2 GSE1 CSNK1E LIN54 WASHC5 BRMS1L CEP78 PPFIA1 JMJD1C TACC3 ZHX3 AQR CABLES1 BRCA2 NAV1 EMSY BLZF1 CEP295 PTPN14 MAP7D1 CPAP TRAF7 GORASP2 HAUS6 SUPT7L AMOTL1 MAP3K7 IFT52 TBC1D2B CCDC18 SIRT2 TRIM36 FAM120A LATS2 BBS1 SAV1 CCDC92 CIP2A TBC1D5 NINL CFAP410 CCDC112 IFFO1 DNAAF2 HMMR ZNF609 PRKAR1B DNAJA1 E2F6 CEP192 FOXK1 VPS52 NDC80 IRS4 TADA3 TNRC6C AKAP11 PRDX1 CCP110 ENTR1 GIT1 TAF6 MED24 CCDC66 SPATS2 ZNF281 TRIP6 RAVER1 CCDC88A TNRC6B OBI1 KDM1A CEP350 POLR2C ISCA1 BICD2 HAUS5 KATNB1 NUP37 EPB41L5 CETN3 CLSPN TNIP1 QKI MIOS USP53 DDX54 CCDC77 MCTS1 CSNK1D HSPA2 RNF216 TNPO2 KATNA1 YTHDC2 DBT BTF3 PRRC2B TXNDC9 TTC1 CEP131 WAC VPS54 MIB2 NCKIPSD NFRKB BEND3 HSPA4L LMO7 EIF4ENIF1 PKP4 STON2 COMMD1 POC1B E2F3 LCA5 YEATS2 TAF6L PEX19 NUP160 ANKS3 UBE2L3 CEP44 MCC PDZRN3 VANGL2 HIGD1A MYBL2 SELENOF DYNLL2 NEK1 SPATA2L TBC1D15 KIAA1328 WRAP73 FTO IFT22 SEC16A RB1 PJA2 IFT56 GPN1 LZTS2 TDRD3 BAG6 PELP1 PRDM2 SECISBP2 FAM161A YLPM1 TANC1 GOPC CENPC FAM184A MIS18BP1 TRIM41 CTNNB1 FBRS TBC1D19 EP400 MTMR4 PRPF38A RBM5 ZFHX4 COMMD2 HELZ NDE1 HOOK3 SASS6 MCM3AP DOT1L RRM2 TTF2 GIT2 HAUS1 BBS7 PIBF1 MAP1S PAN2 KCNB2 NCOR2 GRIP1 TFDP1 N4BP1 AP2A1 SPICE1 VPS53 CEP164 FAM193A BAG5 ZNF830 SIPA1L2 TOM1L2 MAP7 KLHL8 CUL4B ZNF362 BBS9 FHIP2A MTPN TAF9 USP9X PHLDB1 WASHC3 NPHP4 C1orf35 KIF20A RBM20 BBS2 MAPK6 CCDC138 MTUS1 NCOA2 CCSER2 STRN STRN4 UBR4 CDR2 IFFO2 LRRFIP2 CHD8 TRIM56 UGGT1 KIAA1671 CEP97 BIRC6 ST13 FUBP3 TFAP2A SPC25 ATF7IP CUL3 TRIM37 PALLD FKBP4 HECTD1 FIBP CENPH ROBO1 MARF1 MAP7D3 NUP153 WDR6 ANXA11 CUL4A PPIH MGA ZNF318 NUDCD2 PSMC3IP RBX1 PPP6R2 PLK1 MCM10 MIB1 CEP95 PIK3C2A KAT7 DNAJC7 AGO2 GPATCH1 PUM3 PPP5C CEP57L1 HIVEP1 SEC24B CAMSAP3 AKTIP KNSTRN GGA1 SPAG5 TRIM24 BBX DLG5 TTLL1 KDM2B WDCP FLOT1 CNTROB DRC4 MYO5C GPRIN3 AASDHPPT PHF14 SPATA2 COMMD3 MECOM CCNB2 EVI5 BCOR SIPA1L3 SACK1B STK24 NUDC IFT46 PEF1 GET4 KIZ LRRCC1 ALG13 HERC2 C2CD3 RGPD8 CEP55 IFT54 ZNF217 WDR83 PPP6R1 HAUS8 RBL1 NYNRIN PYCR1 PCGF6 ANKRD28 RINT1 SSX2IP MTCL2 ACO2 PASK SNX19 PDCD2L IFT20 PLEKHG1 VPS37A IPO8 NCOR1 UXT PEG10 AP2A2 ADGRL2 LRIF1 ALMS1 PUM2 BCORL1 IFT81 NDEL1 CAMSAP1 PRKAR1A ARMC9 TOGARAM1 DHX35 TAF5 RRP8 CEP85L ZBTB10 RCOR1 RBM33 PUM1 KIAA0232 NR2C1 KIAA0753 CCDC174 WDR90 TJP1 SUPT6H C19orf44 HDAC3 TASOR RALGAPA1 ZC3H7A TXLNA CCDC57 CACTIN SUGT1 EYA4 CLASP1 TBC1D31 CEP104 MOB4 DSP PHLDB2 ZZZ3 ITSN1 LTV1 DAB2IP CEP290 RPGRIP1L NCOA6 TP53BP2 SEC24C TTC4 LRRC49 SMTNL2 MBIP RNPEP ARID5B TCHP CTNND1 SCLT1 COG4 STIP1 HSPBP1 BTF3L4 AGO1 E2F4 ZNF536 ZNF106 ARHGEF6 SIPA1L1 TANK DTNA CDR2L AP2M1 CKAP2 TAB1 MTCL1 CYLD IQCC PAWR PIK3R1 ICE2 TEX9 CCT2 CPSF7 TXLNG SMPD4 MED4 PM20D2 SPATA24 FLII KMT5B MPHOSPH9 SMG7 CCDC61 CCHCR1 ODF2 R3HDM2 NCKAP5L MORC4 BICD1 SACK1H MYH10 PIK3C2B PRPF4 CSPP1 AIP RREB1 ZEB2 MED23 CEP112 ZMYM4 TBCB ST7 HAUS2 CAMSAP2 PDXDC1 PLEKHA5 SDCCAG8 PRPF18 KANSL3 WWC1 TTC8 OSBPL3 HAUS4 HAUS3 TSG101 CEP43 IQCB1 RASSF8 IFT57 STRN3 MFAP1 TSC1 KIRREL1 RBBP6 URI1 STRIP2 CKAP2L INTS14 POC5 XAB2 GEN1 ZNF703 GPRASP2 KIF2C OFD1 PLEKHH2 SYNM FCHO2 RNF2 LUZP1 SLMAP WDR62 CCDC22 NEURL4 ZHX2 AMOT NUDCD3 SLC39A10 PCM1 BBS4 EFNB1 NUP43 KIF7 CDK5RAP2 NIN STIL CIC ODF2L RPAP3 CCDC136 TBC1D17 CEP41 KIAA0586 CEP120 RPAP2 XPO5 CNOT11 ATAT1 CSTF2T PRICKLE1 STXBP4 TAB2 CREBBP CCNB1 TSHZ3 NEDD1 DVL2 NOTCH2 KIAA1217 SHCBP1 CEP128 CNOT1 IFT74 ZNF516 PDZD11 SENP2 ARHGEF7 ZHX1 USP54 GATAD2A TRIM26 POM121 SQSTM1 ARID1B TRPS1 LSM2 CCDC14 SHKBP1 CC2D1A MAD2L2 HSP90AB1 MED1 ARID3A DNAAF10 WDR33 DEAF1 DYNC1LI1

Column: jcb_202408042_tables2.xlsx-F-Datasets_vertebrates-Human_Name_3
Genes (1786): SNRNP40 SLC25A6 PHF8 TMEM214 C9orf72 SUCLA2 TYMS CNOT12 NCOR2 YLPM1 RBM26 EIF4E2 YTHDF2 ARFGEF3 CPSF4 HNRNPA1 KHDRBS3 NOP56 ZMYM4 PLXNB2 SF3B1 NUP42 HECA POLR2C ZC3H18 PPWD1 ANKRD26 SASS6 TCF7L2 CAMLG MED27 HIVEP1 MAGT1 WRNIP1 ATF6 ICMT AP3S1 ST13 NFX1 ACOT1 CGN SLIRP SNX19 CRNKL1 NIFK PRORP HELZ NUP188 USP10 ZNF830 PARD3 SNRPE CUL1 ASCC2 ALG9 ALDH9A1 IFT57 XRN1 INF2 TBL3 LIG1 WDCP SLC4A7 BIRC6 TFG CCNB1 MRPS18C ILF2 FHIP1A PTBP3 DAZAP1 EIF4G1 IGF2BP1 ILF3 RBM4 TNPO1 CNOT4 GEMIN2 TRIM25 VKORC1L1 RPS2 CCT6A NUMB CCDC138 BCL9 SPG11 IFT74 BZW1 RC3H2 PDRG1 VARS2 CLPX NOTCH2 HSPBP1 FARP1 NIN CPVL EXOSC5 ABCF3 MRPS35 NUMBL LETM1 HERC1 PCID2 PEG10 MRPL46 NXN MDH2 RBM6 BAG2 HLA-C EXOSC1 RABGAP1L LARP1B RNGTT ARNT CLP1 MRTO4 CLPP TTC28 NEDD1 FNDC3A CNOT6L AP2B1 CCSER2 ZNF318 TSHZ3 NDUFA9 ITGAV AGFG1 RNF214 NIP7 PHKA1 BTF3L4 VMA12 SHMT1 LDHB MRPS34 ITSN2 MOB2 FIP1L1 STAU2 CAMK2D LSM2 NUCLEOLIN UBA2 CREBBP SSX2IP SORBS2 CEP192 NCOA5 CPSF6 PAXBP1 MKRN1 DLG1 PCBP2 SPTBN1 CRTC2 U2AF1 CEP72 PRMT5 CEP55 MAK16 CCDC174 PREB RPAP2 CCT2 PCGF6 MRPS24 TLE5 GGA3 IRF2BP2 PRMT2IP NVL MTHFD1L METTL3 TRAF7 CCAR1 SPNS1 ASNS CDK11A FXR1 TAB3 ZNF451 BRIX1 SCAMP3 TMEM38B OSBPL3 LRRC59 UBAP2L TEX264 QARS1 RNMT PARP12 ZCCHC3 IBTK GEMIN8 TTC14 BTAF1 NOL10 CNTLN SUGT1 TNRC6B ZBTB10 ATP6AP2 MARF1 EMC3 PCBP1 NFRKB RPRD1B BUB1B MTREX GRAMD1B PRPF6 L3MBTL2 GOLGA4 FKBP4 DHX36 CCNK LRIG2 YARS1 SETD5 CTNNBL1 FAM193B BRCA2 HAUS7 HNRNPDL ZNF598 PPP2R5C STX5 DPYSL4 TRA2B NMNAT1 SMG5 CUL3 AKAP1 ESRP2 SNRPB2 SAMD4B ACSL3 TBK1 FRAS1 CNOT2 MRPL49 DDX31 MACROH2A1 CCDC88A ANKRD52 OSBPL8 TTC13 AGO2 GPATCH4 MRPL28 ATXN2 PARP16 VAPA ATL1 TSLIG3B EIF4A2 FAM193A MRPS27 CEP63 TMEM201 SIPA1L2 H2AC6 GPBP1L1 VWA8 TPGS1 ATP5MG RC3H1 CLGN RAVER2 RRP9 TET1 PRCC AFG3L2 MRPS18B ESYT1 SLC9A1 SPCS3 PARN DHX38 CIZ1 PPIL1 WDR3 ZFR CHD5 IQCC LPP SNRNP70 AP4E1 RPL23 EMC4 BRCA1 DPCD UTP4 NDUFAF5 RBM34 ZNF609 BICRA SCAF8 SUPV3L1 PPHLN1 PRR12 THOC5 GRIP1 NIPSNAP2 PIH1D1 G3BP2 PYCR2 EXOSC7 QTRT2 LRSAM1 H1-10 TRMT61B HNRNPUL2 MMS19 SPRY4 RPAP3 CEP89 MRPL45 MRPS9 MBNL2 ITPR2 LAS1L LLPH NYNRIN N4BP2 EXOSC4 SND1 HINT2 PUS7 ICE2 UQCC1 DAB2 RBM7 CBL TROAP TBL2 POLR2E SNAP47 NUP58 PCNT INTS10 MTIF2 ZEB2 TRAF5 PLK1 DVL2 DHPS TBC1D31 SYNE3 EPS15 CASC3 PASK RRBP1 PPP4R2 RALY REEP4 TBC1D20 NCOA1 HADH SMARCAD1 SIPA1L3 PRP4K INPPL1 ESF1 YKT6 PHB1 CWC22 CLSPN MEF2D AHCYL1 FAM120C KDM1A NDUFV2 TSLIG3C RPL7L1 YWHAZ YTHDF1 DDX23 GRAMD1A NBAS TRIM38 NUP155 NISCH MLF2 CCT7 EXOSC9 UPF1 RRP15 CEP164 EIF2A KIAA1671 EMC7 MRPL50 SNX6 SUN2 EIF6 ANO6 DNMBP MCRIP1 NMT1 POR KIF1B PSMA6 CPSF2 CCDC9 TRIP11 CDC5L NAP1L4 EIF3M MRPL42 MBOAT7 LARP4 EIF3F API5 MBOAT2 RPGRIP1L DDX27 SACK1H ZCCHC24 SORBS1 CELF1 IKBIP DSG2 GAK ITGA5 BCS1L FOXK1 KIAA0232 EDC3 CCDC14 PPIL2 DNAJA1 ALMS1 NDUFA7 MRPL38 CELF2 CHTOP FLII NFS1 PDCD11 H3C1 PBXIP1 GOLGA2 CDK5 MRPS14 JPH1 MLLT6 CENPH RAB29 NAV1 RBM33 HADHA NUP50 GCFC2 AGBL1 SMG8 HNRNPUL1 MRPL22 PPP4R3A DYRK1B MRPL43 YTHDC2 PTPN1 WDR74 USO1 PNPT1 SELENOS AFG2B PLEKHG1 NCBP1 GSPT1 SRRT FANCI EDC4 BCLAF1 GEMIN4 PTCD3 STEAP3 LPGAT1 PUM2 KIDINS220 GORASP2 UBE4A MRPL39 EIF3E SCAF1 POLRMT INTS1 TFCP2 UBAC2 ASPM NUFIP2 ANLN WDR41 AHCY USP33 TNIP1 STT3B TRIM33 ARID1A EARS2 ATXN2L NAA35 DHX15 SYNE2 YWHAB DOT1L LINS1 SPATS2 NDUFS6 RIBC1 DDX18 SNRPA C1QBP TNIP2 PHLDB1 GEMIN7 TM9SF3 TP53BP2 STXBP4 WASHC5 AP2M1 CCDC97 LNPK HSPH1 SEC24B SAMD4A TMEM109 SETD2 PTPN23 SENP1 RBM47 TYW1 TNRC6C PHF20 RAB3GAP1 PPP6R2 TRIM26 REEP2 MRPL37 ANGEL2 AHCYL2 BEND3 THOC7 POLR2L HOOK1 SIRT2 MAGI1 FAM120A USP36 IPO11 PNISR GPATCH8 FHIP2A TMEM131L G3BP1 NCBP3 DTD1 CSTF2T CDCA3 H1-4 AUP1 KIFBP DVL3 KIF3B LSM8 RING1 SF3B3 TLE3 SPOP PIK3R1 HAUS1 LRRC49 UPF2 SLC4A1AP SRPK2 GGA1 MARK1 CLINT1 RBM8A SUCLG1 FAAP20 EIF2AK2 SEC23IP EP400 YEATS2 TCHP USE1 INTS4 TSLIG2 GIGYF1 EMC2 NCOA3 NUP205 BCAR1 NOC3L HOXD13 SRRM1 AK4 EIF4E SNRPD2 RRS1 CDC20 SNRPB RSL1D1 EMC10 RPL11 PRKRA GTPBP4 LSM7 LSM14B CSTF2 SNRPF ZC3HAV1 TAB1 LEMD3 KHDC4 TUBA1C ARHGAP21 DICER1 DNAJC10 CDC40 ETFB KHDRBS1 PABPC1 TEX2 EIF3K ELAC2 TUT7 CDK5RAP2 RBPMS PKMYT1 LARP1 LZTS2 MRPL47 EIF4A1 R3HDM1 CMTR1 TUBB3 FKBP5 CACTIN EPN2 PSMB6 IARS2 PFDN5 POLR2G RNF40 UBE2O CCT3 ABRAXAS2 CCT4 TTC3 DCAF7 PSMC1 RPF2 AGO1 MFAP1 RGPD1 WDR12 MRPS17 EIF3C PIK3C3 PRPF31 BUD31 EP300 SF3B6 HNRNPU ARHGAP12 UBAP2 EMG1 TANK PEAK1 TARBP2 SLU7 SMG1 SUGP1 SUPT6H TRIM24 MRPL10 TRIM36 ACTR6 ITGB1 SIX4 NFIC CDKAL1 RTN4IP1 KIF1C IPO8 SUPT5H PLRG1 SENP2 ZC3H11A AP3B1 FTSJ3 DSP E2F6 AFDN HOMEZ FKBP8 GSPT2 SIPA1L1 HNRNPA3 SENP6 INTS12 CKAP4 AHNAK EXOSC8 SNRPC USP39 WDR43 ACAT1 RPS10 BLTP2 PJA2 VCP GTPBP10 OSBPL11 SREK1 NUDCD2 EMC1 PNRC1 MSI1 OBSL1 MATR3 QSER1 XRN2 VIRMA GLS RUVBL1 DNAJA2 BAG3 RPL31 CNOT9 UTP14A PLEKHA5 CDC37 KIF13B NUP210 LTAP1 MGA NEK1 TUT4 KLC2 NOL8 NELFE CD2BP2 NDUFA6 PSMB4 FNBP4 BMS1 ZMYM1 A1CF ARFGAP2 SPATS2L ITPR1 MRPS25 CCDC47 KIZ RBM25 DDX20 CHMP7 FBRS AQR CCAR2 YWHAH IGF2BP2 TNPO2 GOSR2 PAN2 UBE2J1 CABLES1 CPSF7 MORC4 MRPL15 CIC HSPA4 MOV10 ETFA TMX4 USP47 PIK3AP1 ESS2 SRPRB CEMIP2 MMAB KIAA0753 EIF4G2 RBM12 PCM1 ZC3H7A UBTF GPAT3 PSD3 NACC1 DDX17 CWC15 GGA2 EMC6 PPP2R5D PSMA1 SACK1B VBP1 WIZ NIPSNAP1 NOL11 CSDE1 DNTTIP2 PSMD7 RPL27 PPP1R8 CEP112 STRN3 EIF3I ZDBF2 HCFC2 KHSRP CNOT1 SECISBP2L DNAJA3 CEP295 UTP18 HARS2 CPAP DHX40 LYPLAL1 LUZP1 BCL2L2 JMJD1C NOVA2 MRPL9 SEC63 PUM3 PDCD7 EXOSC2 AHI1 TXLNG CISD2 TRMT10C POP7 LATS2 EIF2B1 DHX33 ZNF217 EBNA1BP2 SOAT1 PALLD CLCC1 CFAP97 PHAX SHKBP1 PRPF38A CSPP1 TRIP4 BCL11A DNAJC7 ZCCHC8 MRPS16 ERAL1 DDX6 BTG2 NOS1AP ITSN1 ENTR1 PPP1R7 TACO1 ARHGAP1 USP54 UBXN4 PDK3 MLF1 HAUS4 BCR FMR1 CTNNAL1 TTC17 AGO3 CCDC6 ST7 SNRPG RRP8 SAMD9 FBXO38 QRSL1 LSM3 LMNB1 PPIH DOCK4 CEP85 ACBD5 SEC61B TAB2 SEC22B NCKAP5L WAC MACO1 C1orf226 LSM1 PTPN2 NKAP MAML1 FARSA NDUFA12 MRPL53 PPP4R3B MECOM KNSTRN PQBP1 SIK2 DHRS7 CC2D1A ARID3A NAP1L1 VMA21 SDHA DHX9 THUMPD3 BNIP1 TNRC6A ZMAT2 WRAP73 MRPL4 ARID1B PUM1 MPHOSPH10 TPM4 C2CD5 PFDN1 DCAF13 ADAR MIB1 ZFC3H1 MPHOSPH6 TTC1 RTRAF ITPR3 EXOSC6 MRPL11 PEX5 ARL6IP5 PRMT1 HABP4 POM121 FIBP MRPL21 HNRNPAB TOR1AIP2 CASK SAR1A PPIL4 RBM10 ZCCHC7 ZNFX1 PTPN14 PIAS1 ACAD9 NOP16 ZSCAN18 CAV1 VPS37C MRPS31 ALG13 FAM120B TAPT1 FOXM1 FKBP3 MARK2 CEP135 SMIM12 MXRA7 ZNF608 DLG5 UVSSA NDUFS1 TOP3B UBIAD1 POM121C MCM10 FBF1 CEBPZ SNRNP200 STRIP1 ISY1 C19orf25 AKAP17A TMCO1 SZRD1 CIP2A KIF7 EIF4ENIF1 NUP153 LSM14A NOP2 SYNRG GLUD1 LARP6 CACYBP CLPTM1 PAIP2B SCFD1 PEX19 LARP4B RIOK1 TLE1 PTDSS1 SMG6 FAF2 RBMS3 PLCH1 CDR2L SCAPER AKTIP ARID2 PDLIM7 HNRNPK PPP1R13B CDR2 LMAN1 NME4 CCDC12 MAD2L2 FUBP3 CCDC18 MRPL52 RAI1 NXT1 MAEL LSG1 NDUFS4 DACH1 ECPAS MRPS28 DHX30 STRBP RASSF8 TTC4 LENG8 PROSER3 TEX9 LSM5 NXF1 PAIP1 SMCR8 SNW1 SCYL2 TDRD3 TBC1D2B SEC13 COIL KEAP1 GOLGA3 SMG7 PHRF1 WTAP EXPH5 MTDH CEP85L PRPF8 TMX1 THEM6 AP1G1 PSPC1 RPLP0 ARK2N PTPN13 DDX24 AARS2 C19orf47 STEEP1 ALYREF TRA2A CYLD NPM1 FAM111B RPA2 DDX50 DCP2 STX18 YBX1 MKRN2 FHIP1B NPLOC4 FUS DDX5 ACOT8 DAP3 CDK5RAP3 CYB5A RBM20 HLTF DLST IK TIMM44 ZNF24 CNP SEC23A TOR1AIP1 CHD7 DZIP3 GPAT4 VEZT UGT8 SRP72 SEC11A THOC2 SPAG5 RCOR3 LEO1 TSG101 LRPPRC UTP20 CDCA2 N4BP1 RETREG1 NDUFV1 PTPN3 EIF2AK3 UBR5 NDUFS3 ORC5 HNRNPA2B1 UNKL MICAL3 MPHOSPH9 PRPF4 CHP1 MOSPD2 RPRD2 TACC1 RBM11 DERL1 NETO2 PDK1 SHMT2 SF1 MEX3D MRPL16 AGO4 DDX49 PPP6R1 CHD8 SRRM2 DNAJC1 FADS2 TMEM9 MRPS6 TTC31 CSNK1A1 SIRT1 KLHL15 MRPL44 SPATA2 PLEKHA7 PHLDB2 NUP88 PIK3C2A TTF2 PTBP1 TTK PYCR3 GIT1 TRIM56 SEC16A CLTC EMC8 ARHGAP17 MAPRE1 NOP14 HSPD1 MRPS22 NDUFS7 LTV1 RCL1 WDR6 IFT81 CDKN2AIP SRSF9 ITGA6 DHX8 BCAP31 RBM17 ELAVL2 KIF14 VCPIP1 OBI1 RBM22 RPTOR FXR2 NDUFAF4 NSDHL TNIK PAXIP1 CWC25 STRN4 TMEM131 KHNYN CPEB2 CGNL1 CENPC ZNF703 SRPRA ZNF629 RRP1 SHROOM3 CAPRIN2 CCP110 ATP6AP1 RPS3A GPS2 POLR2D OCRL TOPBP1 TCF20 MASTL IMP3 NFIB OCIAD1 FNDC3B CRK THOC6 PIP4K2C CCDC66 HNRNPL STIP1 CPD BYSL ZCCHC14 ARHGEF18 KPNA3 NUP35 TAF15 NUDC SSBP1 AP2A2 FHL2 C1orf52 SDAD1 CEP152 SYNCRIP MAP3K7 MAGED1 SHROOM1 TLK2 TRIP12 FBXW11 ZC3H7B ARHGAP32 NUP62 SRSF1 UNC119B MARK3 PARP14 HIP1 SSR1 EFTUD2 CSNK2A2 PRRC2C SEC23B SUN1 WBP4 RPN1 PAN3 CLCN7 NUDT19 PGAM5 HNRNPM MRPS2 CBLL1 BLM NME7 STBD1 EIF4G3 MCM3AP ZNF136 LBR KRR1 CPEB4 NDUFV3 SLC30A9 PTBP2 MRPS26 MTR CNOT8 ATPAF1 PRKCD UBR4 HDLBP NUP133 PCIF1 VRK2 NFXL1 EXOSC3 CHLSN SURF6 ASCC3 CWC27 PPP4C MCU TOP2B TCERG1 PDCD4 TSLIG3A MSH3 PPP6C MIF4GD UBN2 ANKHD1 BCOR DIS3L2 TARS2 AAAS TEX10 POLR2B DVL1 ECHS1 ARMCX5 SPCS2 SALL1 KPNA4 MGME1 ZCCHC2 BZW2 PWP2 HOOK3 RECQL5 PRRC2B MTNAP1 LSM12 ANKRD40 NRBF2 ZC3H4 XTBD1 PKP4 ALDH3A2 YWHAG SLC6A15 CNOT11 NDUFAF2 TOB2 PSMD13 SGPL1 TCP1 ADCY9 HMOX2 POLR2A CNTRL POLDIP2 SCAF11 RPS6KA3 SYMPK DDX3X PSMD1 ZNF362 RBM27 UBXN8 NDUFS8 RP9 PICALM UTP15 H1-0 DYRK1A UTP11 EIF3B CNOT6 THOC3 DENND4C NCOA2 ATP6V1F NOL7 EIF4A3 MAGOH PDE3B NOP53 FASTKD2 VPS37A MIDEAS RUSC2 ZFHX3 RPF1 RTF1 C9orf78 PDCL NUDT21 AATF PFDN2 THEM4 DIAPH3 BTG3 MORC2 LMNB2 PRPF40A RBMS2 PABPC4 TMEM209 MBNL1 GPHRA NCOA6 MRM3 STAU1 HAUS3 UPF3B KMT2D WDR36 HNRNPF RGPD5 IGF2R GSE1 MRPL12 RBM5 INTS9 XAB2 DDRGK1 KDM2B SMPD4 NELFA STUB1 UCK1 DCP1A CEP97 HMG20A ZBTB21 DIDO1 PLEKHH2 QTRT1 DHRS13 NBR1 RAPH1 WDR46 SECISBP2 CASP8AP2 MRPS7 SMG9 CNOT3 SYF2 RNF20 RPS6KA5 ARID3B PRPF3 MRPL3 KTN1 NCOR1 LARS1 MYCBP2 BMP2K VAPB SLC33A1 PAIP2 PALD1 SMCHD1 CCDC77 CDC73 ANKLE2 NUFIP1 CLNS1A SCD5 PPIE SUFU ZZEF1 RPP40 IPO4 KGD4 MAP7D3 RABL3 RTKN2 CNOT7 CRKL AP3D1 ANP32E H1-3 LZTS1 TXNL1 PGRMC1 ZBTB5 SART3 TRIM13 MRPS5 USP11 TARDBP CSTF3 NDUFS2 RAB3GAP2 VANGL1 HNRNPR TRPS1 TASOR RPP25L SMN1 BICC1 FDFT1 SFPQ MIB2 NDUFAB1 SCLT1 DHX16 BOP1 EIF3A RAD54L2 FOXO1 BCAS2 SLC12A2 WBP11 LSM4 RPL10A PRKCI TPM3 KARS1 ZNF106 HNRNPH3 YWHAE KIAA1217 BUD13 GLMN TMEM62 GEMIN5 FASTKD5 AIFM1 SFXN1 PDIA4 ZMPSTE24 RRP12 CWF19L1 DIS3L TELO2 NDC1 CEP350 YWHAQ ZBTB9 MIS18BP1 BBS2 IGF2BP3 GOPC OFD1 DNAJC16 DOP1B HSD17B10 AIP PPIF MRPL24 CTIF MRPL14 ZNHIT3 KCTD12 AP2A1 ANKRD44 METTL14 BTG1 SEC24A MRPS10 TMEM160 GPBP1 HAUS6 MYBL2 MIA2 NELFCD CNOT10 TENT4B CEP131 LGALS3BP APC STRAP MRPL1 CUX1 RBMX MRPL48 PPA2 OGDH POC5 EMD PES1 MRPS23 MAP2K1 TIAL1 YJU2 DEPDC1B NUP98 YTHDF3 KMT2A EDRF1 XPO5 DDX1 NONO DDX54 STIM1 STIL GRSF1 C8orf82 CCDC85C PRPF19 CAPRIN1 RABGAP1 ELOVL2 RAVER1 ATAD2 DHX29 TRIM27 TRIM37 RMP64 SNRPA1 KNTC1 USP30 SMAP1 MEX3A CARS2 TDRD7 TRPM7 RTEL1 ZC3H14 NOL9 LSM6 DDX19B RINT1 RAE1 CS ACBD3 SET CCT5 DNAJB1 ZNF346 NBEA TBC1D5 PYM1 PYCR1 RPL30 UNK SUPT4H1 ICE1 TSSC4 SYNJ1 IRS2 RTCB FBXO42 RBMS1 GIGYF2 MSI2 SETD1A LSM11 EIF3G CNKSR3 SQSTM1 PGRMC2 UTP6 NPAT KBTBD8 SUCO STIM2 CWF19L2 SLC25A5 SPEN GEMIN6 TXLNA DHX57 TBKBP1 RUVBL2 WRN ASCC1 MLLT10 NLE1 DGKE RPS15A RBM28 IPO7 ZNF148 FUBP1 GTPBP1 PRRC2A RO60 C1D SH3RF1 ACOT2 PIBF1 YBX3 NKRF FAM135A POLDIP3 PCGF1 U2AF2 CLUH SYNM DDX56 PWP1 PATL1 ANKRD17 KNL1 MRPS30 MCRIP2 UNC45A KANK2 WDR62 HAUS2 PCF11 OTUD4 TSR1 CPEB1 ESYT2 SLX9 SKIC2 CAMK2G PPP6R3 EIF3L EMC9 NOC4L GKAP1 CNTROB SMAP2 NUP54 GNL2 ZSWIM8 TMPO SERBP1 SRSF11 ERCC5 TRMT1L STT3A WDR75 ATAD3B HGS ANKRD28 SCAF4 ELAVL1 MPP7 OPTN DENND4B EWSR1 MIA3 NUP107 VMA22 SALL2 GARRE1 HDAC3 CAMSAP3 RBM3 PDZD8 OAT SNX18 MYCBP NDUFA5 AP1B1 SAP18 LIMD1 MMGT1 HNRNPD ERH WDR33 HNRNPC NUP214 R3HDM2 E2F4 RAD18 EIF3H DDX41 AZI2 FAM184A QKI TLE4 SRSF6 RBBP6 NDUFA2 EIF4B PHF3 NEK4 IMP4 ELL PFKM CIAO1 FBRSL1 DCP1B YARS2 VANGL2 POLR2I NOM1 SLC25A4 SNRPD1 TRIP6 NIPBL NUDCD3 RSF1 RAB7A CLIC1 RRP1B GLE1 MTPAP ZFP36L2 HROB HEATR1
